Gene lists read by software from the paper's tables and supplementary files (Rummagene). Names were converted to human gene symbols, whatever the organism studied; row order is not kept.

Genes (24): ABO, ACE2, CCR9, CTSL, CXCR6, FURIN, FYCO1, IFNAR1, IFNAR2, IL6, IRF3, IRF7, IRF9, LZTFL1, SLC6A20, STAT1, STAT2, TBK1, TICAM1, TLR3, TMPRSS2, TRAF3, UNC93B1, XCR1
Column: 41439_2021_146_MOESM2_ESM.xlsx-Variants_in_candidate_genes-Gene
Caption: We found 7**1**  Supplementary data 1

Genes (22): ABO, ACE2, CTSL, CXCR6, FURIN, FYCO1, IFNAR1, IFNAR2, IL6, IRF3, IRF7, IRF9, LZTFL1, SLC6A20, STAT1, STAT2, TBK1, TLR3, TMPRSS2, TRAF3, UNC93B1, XCR1
Column: 41439_2021_146_MOESM1_ESM.docx-0-Gene
Caption: We found 7**1**  Supplementary Tables

Genes (17): ABO, ACE2, CXCR6, FURIN, FYCO1, IFNAR1, IFNAR2, IL6, IRF3, IRF7, LZTFL1, SLC6A20, STAT2, TLR3, TMPRSS2, TRAF3, UNC93B1
Column: 41439_2021_146_MOESM1_ESM.docx-1-Gene; 41439_2021_146_MOESM1_ESM.docx-2-Gene
Caption: We found 7**1**  Supplementary Tables

Genes (25): ABO, ACE2, CCR9, CTSL, CXCR6, FURIN, FYCO1, IFNAR1, IFNAR2, IKBKG, IL6, IRF3, IRF7, IRF9, LZTFL1, SLC6A20, STAT1, STAT2, TBK1, TICAM1, TLR3, TMPRSS2, TRAF3, UNC93B1, XCR1
Column: 41439_2021_146_MOESM3_ESM.xlsx-In_silico_prediction_results-Gene
Caption: six in candidate genes for COVID-19 response identified by GWAS11, and five related to SARS-CoV-**2**  Supplementary data 2

Paper: PMC8017521
